Source: Rummagene, which extracts columns of genes from supplementary tables. Genes are given as human symbols even where the study used another organism, and not in the table's order.

Genes (6): DGKD GABRB1 HTR2C NPAS3 NUDCD3 PTPRN2
Column: v1.xml-Table_1-Intragenic

Paper: PMC2784234
